Source: Rummagene, which extracts columns of genes from supplementary tables. Genes are given as human symbols even where the study used another organism, and not in the table's order.

Genes (6): ANO10 PRKCG ATXN3 CACNA1A ATXN1 FGF14
Column: MDC3-12-2154-s001.docx-0-genetic_diagnose

Paper: PMC12715367
